Paper: PMC6400406 (part 2 of 3)
Source: Rummagene, which extracts columns of genes from supplementary tables. Genes are given as human symbols even where the study used another organism, and not in the table's order.

Column: pbio.3000152.s014.xls-Kidney_GWAS_genes-HUGO
Caption: genes (fold change > 2 in any comparison, false discovery rate (FDR) < 0.05, **S4 Table**  Differential expression analysis.(XLS)  Click here for additional data file
Genes (539): MPPED2, STC1, PHLDA1, TMEM132C, DLGAP3, CUBN, MADD, PROM1, ALMS1, SYN2, ADAM28, AMIGO1, CACNA1A, NRG1, RNF5, CYP26A1, IRX3, PDSS2, COL11A2, ST6GAL1, PFN3, NXPH2, GRM7, SIPA1L3, CYP17A1, SLC6A12, ATM, AUH, FADS1, ASPG, MLEC, A1CF, ZBTB17, DUSP11, KMT2C, TNFRSF10B, LIMK2, DLX4, PCBD1, ACADM, GAB2, RRM2, AKAP7, IRF2, GCNT1, SYNE2, TAPT1, AFF3, ZNF436, RHOC, SLC5A11, ABO, FNDC4, GLT1D1, ATP5MF, PRUNE1, KIRREL2, CDH7, SYPL2, SCAF8, ANXA9, GATM, PITPNC1, LRP1B, FAM151B, ALOX15, RNF32, ASTN2, EPHA5, DAB2, ILDR1, RSL24D1, HAS2, PAX8, ODF1, CPS1, EYA4, CNNM2, GALP, NTRK2, CARD9, SETDB1, SSB, ROBO1, SLC22A2, FAF1, TET3, TMEM229B, CFAP20DC, DCTD, MEOX2, ZBTB41, DPF3, SDCCAG8, TFDP2, RNF152, SLC47A1, DNAH17, ACADL, MPDU1, KBTBD2, CCDC86, TP53INP2, APOL1, TCEA3, SLC44A5, FBN3, IRX1, HSD17B8, CPSF4, HLA-A, SULF2, FAP, DGKH, HLA-DPB1, OSM, HLA-DQA1, PTPRT, WNT7A, TFAM, SLC34A1, KDM5A, SLC14A2, HNF1A, PSMB9, DDHD1, KDM3A, SLC35F3, FEN1, NFATC1, KIZ, SOX5, ATOX1, TFEB, SH3GL3, MAGEL2, RPS12, MTX1, ADAMTS3, HECTD4, WDR37, GPATCH2, GNAS, KAT5, PHC2, EGFL8, PSORS1C1, SH3BP4, BTBD3, RING1, FBXL20, ATL1, HMGA2, GALNT11, TLL1, SHROOM3, UMOD, TSPAN9, ACOXL, UNC13C, EPB41L3, EPHA7, MYH9, BBS9, SGPL1, PKD2L1, LHX5, INMT, SPPL2A, TBC1D31, IGFBP2, PRR7, SLC22A16, FAM171B, ELOVL2, FIGN, NAT8, SPTLC3, PSMB8, PTPMT1, PIK3R1, ZSCAN20, CNKSR3, CAMK1D, SLC24A4, SLC16A3, TFAP2B, MCTP2, ACSM5, GRIK2, CHD1, CHAF1B, NOTCH4, TMEM171, FBXL18, INO80, GUCY1A1, IRX5, SLAMF1, MYC, ANXA11, ABCG2, UBE2Q2, CLMP, SPPL3, TIAM1, GABRR1, IZUMO1, PACRGL, KLF9, MYL3, HPCAL1, RGS14, GJA1, ELMO1, SUFU, GP2, THEM4, MED13L, FCGR2B, AQP1, MINDY4, EPAS1, DAD1, SASH1, VAV3, PTCD1, ARHGAP20, SLC7A9, TBX1, RGMA, HACD2, RASGEF1A, MYRF, SMTNL2, ADCY5, ERBB4, TPRKB, ZNF618, MSRB1, BARX2, PLCB1, BCAS3, CCDC158, MAF, PSMA5, WSCD1, TALDO1, IGF1R, ACVR2A, TAP1, SACK1B, IL6, ACCS, TMEM176A, ATXN2, COQ5, NAV3, FHIT, ALCAM, CDK12, LRIG1, PSD4, ITGAX, NR1H3, GALNT15, ADAMTS5, COL4A2, ZKSCAN5, ABHD4, THADA, SAMD3, CRB1, IGF2R, STN1, CCDC57, RSPO3, SEMA6A, IGF2, SMIM13, VEGFA, ARMH4, ZFP64, SLC16A9, SLC13A3, TRPM3, PABIR1, URI1, PLXDC2, DZIP1, BMP4, EHMT2, SIM1, RXRB, FADS2, GRB14, DACH1, PRKAG2, DHX35, MICALL2, IGFBP5, ETV5, JPH2, ALPL, MLIP, ITPR1, SUDS3, NCALD, KRR1, MED1, CDH23, LRP2, TMEM60, LY75, CHMP3, GPC5, TMX4, GOSR2, MAP4K5, FBXO22, KLHL29, TAP2, CASP9, GIPR, SMIM29, BORCS7, TRIM4, BACH2, CYP3A4, CLDN14, PHTF2, ATXN7L2, RIN3, HLA-DRB1, RBM19, HORMAD2, SALL1, POLD3, ATG4C, PTPRM, OSMR, AP4E1, TMEM132B, FCRL5, BCL6, HIVEP3, BCAS1, RAPGEF5, AP5B1, ITGAM, SORCS3, ZNF789, KLF10, ZSCAN5A, SSBP3, SLC15A1, MAT1A, ASPM, XRCC2, CST3, ARL15, MSRB3, PTH1R, TMC2, RERG, F12, AOC1, POGLUT3, ADGRL2, IFT172, FAM9B, CEP89, NRG3, CERS2, PTPRN2, CUX2, PREX1, KDM4D, DGUOK, SVIP, GRIN2A, CHRDL2, PADI4, COX18, FGF5, TMX1, ITGA6, WDR72, COBLL1, HLA-DQB1, ZNF343, RORA, SRARP, PTPN13, SLC22A1, GLI2, ITPR2, TSHZ2, NIN, COBL, GPANK1, PIP5K1B, ZNF444, PTPRO, SLC6A13, SOX11, GBA1, PDZD2, GPC6, SLAMF7, SLC15A2, RPA3, KBTBD8, GRK6, IGSF22, LIF, TJP2, OVOL1, DHFR, NFKB1, RRAGD, R3HDM2, CDCA7, SCARB1, NFAT5, HSD17B3, MINDY1, BNIPL, HLA-DOA, ACADS, DOCK9, CERS4, AQP4, RAI14, DDX1, ESRRG, FCRLA, ITGB6, FXYD4, RPS10-NUDT3, SHH, FTO, HS3ST6, DUSP9, SRRM4, PTGS1, SORT1, PRODH, MTMR3, NTAN1, ALDH2, RHOBTB2, PRPF18, RBMS1, TMEM174, CNTNAP2, SLC22A12, MRTFA, EPHX1, ITGAV, CCDC38, RBKS, XRN2, ABCA4, RBM43, DPEP1, CALM2, SKIL, CDH18, BICC1, PCSK2, HLA-DPA1, LPP, UNCX, RNF10, SAV1, RND3, PRRC2A, CELF1, CFH, TMEM258, GAS7, HNF1B, SMAD7, TBC1D32, S100A10, C1GALT1C1, TNFRSF19, LMAN2, PDZRN3, AFG2B, TBX2, TFCP2L1, CPSF2, TRIM9, SP3, TRPV4, MEF2C, KCNQ1, PRRC2C, RNASEH2C, RB1, KNG1, SUCLG2, PTGDS, CASR, PRDM8, ABTB3, NDN, HLA-B, FGF12, C1GALT1, GAS2, MECOM, SGPP1, SLIT2, TDRD12, TTLL7, HIPK2, OLFM3, NFIC, CYB561D1, SLC7A6, PLA2R1, ZEB2, HOXD8, RGS12, TTC21B, TSBP1, TMEM128, CEMIP, RSBN1L, C9, TCF19, SLC2A9, KYNU, PDGFRA, HECW1, ADGRB3

Column: pbio.3000152.s014.xls-Lung_GWAS_genes-ensembl_gene_id
Caption: genes (fold change > 2 in any comparison, false discovery rate (FDR) < 0.05, **S4 Table**  Differential expression analysis.(XLS)  Click here for additional data file
Genes (1395): CSMD1, BRINP1, HERC3, MFGE8, RNLS, ZNF337, BRCA2, INPP5D, RNFT2, ADH1B, GSTCD, KLHL25, ZFPM1, ACTRT3, CEACAM21, DGKH, DBH, CYS1, LPP, CCDC167, GRIK4, ATP2C2, GNG2, TAOK3, CDK12, GIPC2, IFT54, TSHZ3, GPCPD1, BCL6, NEDD4L, ACTBL2, LURAP1L, LFNG, STN1, CNTNAP2, MIPEP, CEACAM4, C7orf25, SYT4, DEPDC7, ASXL3, FBXO11, LRRC4C, GSDMA, NCOA2, CMTR1, LRRIQ3, GABRB1, GCNT1, EPHA4, CRTAC1, EDAR, ZSCAN12, INHBA, HLA-E, ASTN2, IDE, FMC1, COMTD1, PPP1R14C, TNXB, DMRT2, EVA1A, KLHL5, ESRRB, ARPP21, IFT122, TRDN, DNLZ, STK33, ECPAS, SLC25A27, NEK10, UBE2G1, DOCK5, TGFBR3, KLF6, FAM124B, DDR1, ADGRL3, GRIA1, PRDM11, ZNF432, CCDC91, RHO, SERPINB8, GPR39, COL1A2, TRIM27, COL22A1, LYSMD4, MARCHF1, SAXO1, NOL4L, ANKS1B, NUDT12, IFI44, MYO10, PRORP, TMEM163, HLA-B, IL18R1, ASAP1, ARHGAP21, NPAS3, VPS13C, SLC7A2, NRXN2, ITGAX, DCDC2, NCSTN, GRIA4, CYYR1, SIX2, C7, ELOVL5, D2HGDH, TBX15, MTAP, KCNK1, GYPA, ARNT2, CIB4, SYNE1, SEZ6L, SFTA2, TSHR, DIPK2A, EMSY, RASGRP4, ANK1, SIX6, PILRB, MLYCD, ELAC2, SOCS1, NR4A2, USP37, SP3, IRF4, ZSCAN9, ABRAXAS2, TNS1, BTN3A1, CYTH3, PSMD6, AGR3, GRIP1, RFX6, TNFRSF11B, MPZL2, EML4, ATP23, MEIS2, TNFSF4, CXCL14, BCR, HPSE2, RNASEH2A, SUSD6, TTC6, DEUP1, TRIM35, PKHD1, CDON, ARHGEF5, RAD50, ERICH6B, TMEM132C, LRP11, PLIN3, BCL2L13, MAPT, TSPAN8, HEATR1, SNTG2, TLE4, COL6A3, DST, TMEM132D, ITGA1, JMJD1C, HLA-DQB2, PELI2, LRRN2, KRT8, HTATIP2, ERLIN1, TRA2B, INTS12, GRIN3A, MRPS24, PRICKLE2, SVIL, NEGR1, NEXN, MROH7, SPRED2, CDH23, HAPLN1, GFRA2, SYT9, ELMO1, TCAF2, CABLES1, IQCJ, CCL28, EPAS1, DNAAF9, SPATA9, MYCN, HLA-DRA, PCARE, ADGRV1, RTN4RL1, KCNS3, THSD4, CSNK1G3, STARD4, VAV3, NUP205, CDC42SE2, ZNF462, IKZF4, ITGA7, UBR3, KDM4A, GSDMB, CNTLN, FUT4, TSEN54, CFTR, MMP3, TUT1, ADAR, NEB, SLC22A5, SGCD, RIMS1, PPM1L, SIM2, WNT5A, GRID2, NBEAL2, TSLP, CPS1, RNF150, ATRN, LYST, CFH, TSBP1, SECISBP2L, SYNGR2, CCNT2, NREP, FBLN7, UPK3A, RUVBL1, GRIK3, KCNIP4, PRKCE, PRDM16, ARHGEF38, GAN, KCNE2, CDCA7, DCTN4, NT5C3B, CDH13, XPO7, CROT, NR5A2, TP53BP1, BAG6, CCHCR1, ZNF322, BCAS3, CD247, ACMSD, JAKMIP2, MPO, IPO11, LPCAT1, UACA, SERPINA1, GREB1, ELOVL4, RSPO3, ISCA1, ARHGAP5, NMD3, LCP2, AGTR2, MMP12, NID2, DHX15, RAP1GAP2, JAKMIP3, KLHL22, MKS1, RIF1, DCUN1D4, ACKR3, ANKRD55, FOXP4, PNPLA8, PID1, APCDD1, ZBTB7C, SLC4A11, LRRC8D, NAB2, EFCAB12, XKR4, LRATD1, MIER2, TRIM71, HNF1A, RAB4B, SYNE2, SBF2, MSRB2, PGAP3, TM9SF4, PAK1, RBMS3, BTN3A2, CRIM1, OTUD4, HLA-DRB5, WDR36, OPCML, DENND3, SUCLG2, CD96, CPT1C, RAB18, GIMAP2, LPO, BACH2, NOS1, ADH1C, UNC5B, UMAD1, C5orf34, KIF3B, SMYD3, NEDD9, ETAA1, PLEC, EFHC1, LMX1A, CARMIL1, ZBTB10, NALF1, AGER, CCR6, KLRK1, FGF12, TOLLIP, CD164, FIBIN, TLDC2, PITPNC1, RYR2, MSRB3, RORA, ASRGL1, PC, RHBDD1, PEX14, PACRG, TNFAIP6, MAVS, NUF2, PANX1, MLLT3, FGF9, HYKK, AEBP2, THPO, MRPL32, DLEU7, ARL6IP6, LST1, STPG2, STAT6, SPATA13, PMFBP1, DCAF8, TFCP2L1, MAP3K1, LPIN1, SLC12A7, FAM13A, DMRTA1, PARD3B, ACTR2, LRFN1, ENTPD6, PRPF18, CEP72, PTGES, ATG2A, TMPRSS15, SLC6A12, TRPS1, PRKD2, ALPK2, CDRT4, ADGRL2, MASTL, PREP, IL1R1, COMMD10, COXFA4, PLXNA2, EIF4E2, DUSP23, SOX9, ESRRG, ATP11A, SLC22A2, JAKMIP1, EPHB1, KANK1, SLF2, ACO1, ZBTB16, ZFHX3, FIGN, ARL15, FGF7, FRY, ZFP3, STRC, CLPTM1L, PPARD, CHAF1B, NCR3, MIGA1, DPP6, C8orf48, FOXP1, HSD17B2, MIGA2, INSR, CMKLR1, PPT2, C1S, RAD51B, FUBP1, SGCZ, TLN1, STAC, CCDC33, C6orf118, IKZF2, SRBD1, TFAP2B, SDK2, SPI1, CHRNA5, DNAH11, ELAVL2, WNT7A, CACNA1C, LUM, CEP170, FMNL2, BTBD9, HERC5, IL36R, BPTF, WDR59, TUB, SARDH, HHAT, TMEFF1, SLX4IP, IPPK, LPCAT3, COL6A6, SHOX2, CLU, GLT1D1, FERMT2, GDNF, SLC30A8, ARMC2, PYHIN1, CCDC50, PTH2R, CHD7, AP5B1, IGFN1, TRAM2, EGFLAM, ATP6V1H, CEP70, GPC5, CREB5, FSTL4, IL1RAP, SH3GL2, A4GALT, CDK2, HHIPL1, OGDH, TLE3, MGAT3, E2F6, PRSS35, NAV2, GALC, NNT, HSDL2, ZBTB39, C11orf71, TMA16, FAM168A, SULF2, GPATCH2, FANCE, GLI2, IL5RA, PYCARD, MAP3K13, ANXA11, PDGFD, LRP1, TMEM176A, RAD52, ADGRG6, ADAMTS4, ATF6, PRKG1, MPPED2, OCA2, BABAM1, KCNJ2, ST8SIA1, PCSK2, H4C8, SLC1A1, KPNA4, CLDND1, GLRX5, ARL1, BRSK2, RAB11FIP2, ERBB2, VEPH1, DRC8, MCTP1, FBXL7, PDE3A, PRTFDC1, AP3B1, CDHR3, BNC2, SLC6A15, TWIST1, SOX4, NOX3, HLA-DMB, PRKN, HOXA1, FRMD6, RPL10L, SH3GL3, MYL10, MPZL1, ZSCAN31, CRACR2B, SP100, SPRY2, NDFIP1, ANXA5, TMEM218, SCGB1A1, DAXX, NPFFR1, XPR1, CDCA7L, UTRN, SOX17, CD74, SLC6A13, JPH3, DUSP10, BTN3A3, MICB, NRP1, MGAT5, NRL, ACVR1B, TENT2, ABI3BP, SGCG, ME3, PAMR1, EPM2A, SCFD2, BID, CDH17, SLCO3A1, SPRY4, SYNPO2, SCG2, SQOR, PSORS1C1, ABCA1, KRT80, ADARB2, GLIS3, FTO, BCL11B, SCLT1, RYR1, PARD3, MAGI1, PHB1, TRPC6, SAMD12, AP1S3, SIGLEC11, NAALADL2, GNL1, PARVA, PSAP, CACNA2D3, SPOCK1, PCED1B, TMEM267, C10orf90, ATG3, ZNF841, PPP4R4, TICRR, MAST4, CEP128, GNPDA1, TTYH1, RASSF3, DLC1, SIX4, BBS9, AP1G1, EEFSEC, MTG1, TMEM9, NOL4, SEMA6D, ELOVL2, AK5, RSU1, SPAG17, PDGFRA, MAN2B1, NWD1, SEMA3E, BMP2, IL6R, TOX2, PLAGL1, ADARB1, FGB, DOCK8, MCPH1, SH2B3, ARHGAP24, COLEC10, CAVIN3, HSD17B12, CD68, PCDH15, AQP7, FAM3C, LARGE1, NAPG, DCUN1D5, FER, PGBD1, MGAT4C, KCNMA1, ABCG2, SCYL2, SLC24A3, FCER2, ETFBKMT, WNT3, CISD3, UBTD1, GCOM1, RAB31, MTX1, MAP3K7, TMEM243, TTC34, GRM4, AQP9, HS3ST3A1, ARHGAP15, PLEKHG4B, JCAD, CDH9, GALNT13, RANBP6, LRRC34, DNAAF1, CSRP2, MCCD1, SNRPN, KSR2, AKAP6, TENM3, KLHL32, WNT2, SCARB1, HTR1E, PKP2, ACP6, SLC43A1, AIFM2, CCL23, DNER, DPP9, FLYWCH1, LRMDA, HLA-DQA2, PCDH20, SLC52A1, MOG, RAB6B, NFASC, MYOM2, HLA-A, PBX3, SIX1, FHIT, RIN3, MORF4L1, KIF3A, CFAP300, SLC17A8, IAPP, SPRING1, GRM3, MYH15, TUSC3, BBX, EYA1, H2AC6, PPP1R18, CHRNA4, PTPRT, SP4, MINDY3, MBD4, GOSR2, THRB, DDHD1, VGLL2, ALX1, C1D, SLC6A11, NOL11, ATAD5, IRF1, PNMT, DLST, SMAD1, DNAJB4, EBF1, NRXN3, CFDP1, ZBTB9, CADPS, GNAI1, ADAMTSL1, NNMT, RARB, CDYL, LRFN2, SFTPD, TLR1, PRL, PPP2R3A, CEP83, PITPNA, SLC1A6, SRP72, TEKT5, GALNT1, SNRPA1, ETV6, STON1-GTF2A1L, ADGRB3, GMFG, KCNK2, FAM171A1, LHPP, TSPAN19, CHN1, FGF20, GATA3, KCNJ3, CCDC178, MRPL13, HMGN4, PTPRZ1, MTCL1, USP24, OR2B6, HSPA12A, EDIL3, KRT7, PAQR8, ZZZ3, TIPE3, TRAM1L1, XKR6, PDSS2, PRMT2IP, SLC35D2, MAPK10, TNKS, KDM4C, SALL3, MICAL3, SIPA1L1, SKAP2, IPCEF1, SMPD1, MARVELD3, LRRC32, MIEN1, SLC16A7, HERC2, RGS7, CAMK2D, ANO4, ESM1, HLA-DOB, MMS22L, CNTN5, IKZF3, H1-4, ADAMTS7, AK9, CLEC4G, CCDC38, TPD52, WNK1, TMEM179, OVOL1, ABT1, HSBP1, CENPF, SNTG1, MN1, NYAP2, RALY, C8orf34, PXMP4, PHLPP2, RPTOR, PSMA4, NCOA1, HPCAL1, CHIC2, PDE7B, TCIM, RRM2B, DRD5, EFEMP1, DTWD2, CDH11, VAPA, ARID4B, NRG1, RAB5B, MOXD1, IL2RB, FUT2, VWC2, PIKFYVE, MFAP2, DNAH5, HHIP, SMAD6, GPD2, AHNAK, ZNF614, GRB10, MTCL2, BICD1, ID2, TRPM8, EFR3A, COPS2, SYNE3, RTN4RL2, RASSF9, CHID1, DCLK1, SEC11C, SNRPA, KATNA1, CFI, CYSLTR2, P2RX7, TP63, IQSEC3, TERT, MTMR3, DLGAP2, VSNL1, KCNQ5, HDC, CDH5, BAX, WDR72, TRIM38, SYCP2L, AAGAB, LRP1B, MGAT5B, IL33, PDE4D, OPRK1, PCM1, ADGRF3, RNASET2, SMAD3, CTNNA3, PIK3CD, LDB3, ZNF165, DCC, IL37, NUMBL, CCNL1, SETX, MUC20, ZNF184, DAPK1, JUND, IL15RA, CDC7, RBBP8, DPH1, ARL4A, PRSS23, ZNF311, PHACTR2, KLK11, SLC22A4, SEMA7A, ATXN7L1, BMPER, SLC35F3, MMP15, TBCD, GNAS, MED1, ZPLD1, CEBPB, EQTN, FNIP1, LCORL, ELSPBP1, ITPR1, MECOM, SAMD5, ENKUR, TBK1, EHF, APOM, CST5, DDX1, H2BC13, IL33R, FAM228A, EVC2, DEXI, KCNT2, PTHLH, ARAP3, PLD5, ZMAT4, NR1H4, REXO4, TRPM3, FGFR2, HYDIN, CENPW, CHRNB4, HTRA1, PLOD2, B4GALT3, TEX29, FHL2, EXOC2, XXYLT1, AGMO, USP15, MSH2, TMEM38B, ZKSCAN3, CDC123, ARMC3, CRB1, TMEM237, GALK2, TRMT9B, ZNF665, ZNF652, CATSPERB, PPM1E, ENPP3, CRTAM, DORIP1, NCOR2, CFAP221, KIAA0753, AKAP13, SLC6A2, MRO, HLA-G, NPNT, PLXNA4, EPHA7, SLC29A3, CHRD, TMTC2, WIF1, GRB7, H1-1, ST7, CYP24A1, SLC5A12, PCDH1, REEP3, ZFAND3, ULK4, GALNTL6, PCDH9, MAGI2, TUBA1C, NOTCH4, DAAM2, PPFIA2, MSH6, RAPGEF5, TRIM26, RIPOR2, PCDH8, WWOX, AFAP1, GHR, SMARCA2, PLPP3, TEK, KIF16B, NF1, ZNF623, ITGA4, ELK3, SCG3, UBR2, FOXN3, PYGB, YES1, KCNN3, ABLIM2, ERCC4, TRIB2, MOCOS, EMX2, RICTOR, ERC2, MCTP2, LHX3, MAPRE3, MYLIP, AKR1C1, CCDC85C, DCBLD2, SCIN, TFPI, DTWD1, PKD2L1, APIP, ABLIM3, TLE1, ADORA1, DCTD, NCAM2, EIF3H, PDS5B, SDHAF3, ALKBH1, RNPEP, NR4A3, CHEK2, CEP43, RPUSD4, CELF4, AQP3, PLCE1, ABHD2, HNF1B, COL11A2, ERBB4, GLI3, EYA2, HS2ST1, CLSTN2, HECW1, HLA-DRB1, SGF29, QKI, SPAG16, ABTB3, SNW1, PRMT3, PARM1, TENM4, PLCB1, PBX2, NRP2, NAF1, ANO3, SSC5D, GRID1, DPY19L1, EFCAB5, IER3, CATSPER2, CAMTA1, TARS1, BUD13, RUFY1, IGSF3, ZNF608, TET2, CHRNA3, BTN2A1, SUPT3H, SLC17A4, MAP4K1, HERPUD1, CLEC16A, SCGN, TAFA2, TEAD1, VARS2, WDFY4, SPATS2L, SPINK2, CHRM3, NPY1R, CYFIP2, TENM2, GJA5, TSPAN11, CDKN2B, PTCH1, SLC8A1, COBL, ROBO2, XRCC4, PIEZO2, NTNG2, AMPH, OAS2, MSH5, FCHO2, CELF2, ADAMTS9, CYP11A1, CDH2, ZNF71, RBM34, PRKCB, GULP1, EZH2, MICOS10, MKLN1, TAC1, BST1, PITX2, PDZD2, PLCL2, CEP112, NALCN, R3HDML, KALRN, GAS2L3, LIPC, ANKS1A, FLRT2, TCF4, TGFB2, ZSCAN23, LRCH3, GINM1, WDR76, CALN1, ARHGAP42, ZGPAT, SCAND3, EPHX2, NR1D2, NEU1, SMCO2, MED15, MNAT1, PBX1, ZBTB38, MGA, PPL, CDH6, RLF, CHEK1, KCTD2, COL21A1, CSK, POFUT1, TSPAN14, ENPEP, ASIC2, DNAH12, DDX24, SPNS3, PIWIL4, SMAD2, PRSS16, MEGF9, LILRA6, THSD7B, GOLGA8B, ATP8B4, SLC2A10, DSP, METTL4, VCAN, COPS8, OTOG, RAPGEF6, ADRA2C, EDN2, GAB1, CNTN4, VSTM1, BMP6, ZDHHC11, MAD1L1, ORMDL3, SLC44A4, MAP1LC3B2, PKDCC, KLHL7, LINC02210-CRHR1, KANSL1, CRADD, HLA-DQA1, MED13L, HIVEP3, MYH3, SEC31A, MDGA2, MAPK4, PTPRD, TCERG1L, LMNA, MICA, HLA-DPA1, NRXN1, TRIM21, GABBR1, MPHOSPH6, YWHAH, POLR1H, TBX3, CYP1A2, CETP, DBT, AKR1B10, NBAS, FGD6, ZKSCAN1, TUT7, ALDH1A2, SOCS5, POLR2H, PDE1B, FAM227B, PAIP1, RALGPS1, PIK3C2B, DENND1B, P2RY1, RP1, HAPLN3, MYNN, KHDRBS3, NUP42, LUC7L2, ITSN2, DOCK1, ODAD2, SH3PXD2A, OXR1, KIFC1, ETS2, HYOU1, A2ML1, SLK, SVOPL, VMAC, CRISPLD2, CDK5RAP2, HDAC4, HLA-C, LNPK, RGS6, CDH8, ITGA8, DCBLD1, EGLN2, VTI1A, MYO7A, MR1, ZNF385D, TBCK, USP33, TFAP2C, DOCK10, DLG2, CCDC7, FUT8, ASB1, HLA-DQB1, PRKCQ, TMEM132B, KCNC2, IREB2, MBOAT2, AHR, C1GALT1, ETS1, ADAM19, KRT86, FADS2, GALNT17, ERCC2, WLS, GGPS1, FANCD2OS, ST8SIA2, HLA-DOA, ADGRL4, ADGRA1, ZNF80, AP2A2, PHC1, ABCC4, SLC44A1, HLA-DPB1, BAK1, GALNT11, LPAR1, SLC25A46, H2AC25, CADM2, TMEM221, RPRM, RBM17, NTM, MOB3B, RB1, SATB1, DYNC2H1, SETD2, ETV1, TACR1, NKD2, KIAA0825, H2BC17, STK32B, LEF1

Column: pbio.3000152.s014.xls-Lung_GWAS_genes-HUGO
Caption: genes (fold change > 2 in any comparison, false discovery rate (FDR) < 0.05, **S4 Table**  Differential expression analysis.(XLS)  Click here for additional data file
Genes (1400): HLA-C, SPAG16, SRP72, SOCS5, JUND, PLCL2, FER, NRG1, NR1H4, WDR76, TMEM179, ESRRB, FOXP4, NOL11, MRPL13, SEMA7A, ARHGAP21, RHO, HAPLN1, GPC5, DLG2, CD96, NDFIP1, ZNF462, PDE4D, FOXP1, MTMR3, DNAH12, TMEM218, ANK1, E2F6, AFAP1, B4GALT3, KIAA0753, PLXNA2, PLEC, ZNF337, PKHD1, LRP1B, FSTL4, TFAP2B, H2AC25, PID1, DLGAP2, H1-1, CHRNA5, PRKCB, ZNF184, ZGPAT, SLC22A5, PHACTR2, DGKH, KIAA0825, ADARB1, ITGA7, SDHAF3, LYSMD4, AP3B1, GRIK4, TBX3, SIX2, EPHX2, HSPA12A, HSBP1, MSH5, SEMA6D, MED13L, SLC25A46, SLC35D2, SPRY2, TENT2, CPT1C, PILRB, ZSCAN31, PCSK2, SLC44A4, SLC52A1, IFT122, MSH6, HPCAL1, GLT1D1, PCDH15, PTPRT, H1-4, C10orf90, FAM227B, HOXA1, HIVEP3, JAKMIP3, ATXN7L1, SHOX2, FUT2, TLR1, PGAP3, SLC7A2, AQP9, ECPAS, GRB7, VCAN, ZDHHC11, SECISBP2L, DCDC2, SPATS2L, CAMK2D, ADGRV1, CYTH3, PDSS2, MAST4, SYNPO2, FRMD6, XPO7, DDR1, SCGN, TMEM176A, HS3ST3A1, HERC2, ZSCAN12, TRIM27, JCAD, ZFPM1, ABT1, SAMD5, FGF9, DPH1, GREB1, SYNE1, CSMD1, RANBP6, DDX24, HLA-A, GDNF, CD247, GOSR2, SLC5A12, ARL4A, GALNT11, NBAS, WWOX, SALL3, LRATD1, CMTR1, JAKMIP2, SLC30A8, SPRY4, FAM124B, MARVELD3, CCDC167, STK32B, NOTCH4, CHN1, UTRN, SP3, CCR6, FHIT, GPCPD1, CRTAC1, CACNA2D3, GIMAP2, HEATR1, SDK2, A4GALT, NPY1R, CEP43, HERC5, SIGLEC11, AP2A2, GRIP1, RAP1GAP2, TET2, UMAD1, SLC17A4, USP24, CFI, CLEC16A, HERC3, PREP, TNXB, CFDP1, RPL10L, COL11A2, SOX17, DSP, TRAM1L1, SVOPL, PCM1, NNT, CCNT2, RASSF3, TUT1, PPL, MLYCD, MYH3, TCF4, CLPTM1L, EYA1, TMEM132D, UPK3A, PTH2R, DAAM2, JPH3, FLYWCH1, HYOU1, NRL, ADAMTS7, FGFR2, MAGI1, KDM4C, FADS2, LARGE1, MMS22L, REEP3, CCDC33, SLC24A3, ARHGAP5, GRIK3, ARHGAP15, PRMT3, MYOM2, CACNA1C, ERLIN1, BACH2, ELOVL4, PSMA4, A2ML1, AAGAB, ATRN, MAP1LC3B2, SGCD, TNFSF4, PTGES, CDRT4, ZNF623, VWC2, TBCD, CNTN4, FLRT2, NRP1, BCR, NEGR1, ACP6, SMARCA2, KANSL1, GAS2L3, MROH7, RAB4B, TLN1, PARM1, RTN4RL1, AK5, CALN1, CD68, PSAP, MTG1, EIF3H, SYCP2L, OPCML, SLC44A1, SMAD1, ZNF652, BTN3A3, NAPG, NALF1, TRIM21, RUVBL1, CDH6, GSDMB, ZBTB9, TENM4, MTCL1, TGFB2, KLHL5, LUC7L2, CEP128, RIN3, COL1A2, FTO, DLEU7, IQCJ-SCHIP1, VTI1A, SCYL2, ST8SIA1, RNASEH2A, ENTPD6, DDX1, WNT7A, CDH23, EPHA4, COLEC10, PIKFYVE, SPATA13, EFCAB5, LURAP1L, IGFN1, TSPAN14, SLC2A10, SPI1, CCHCR1, IL1RAP, HSD17B2, ACO1, ERICH6B, PCDH9, PSMD6, GALC, CRTAM, CADM2, LRRC34, TSHZ3, BBX, PRKCE, HLA-DRB5, SPNS3, FCHO2, PPM1E, PARVA, NTNG2, H4C8, ZBTB10, BCL11B, GLIS3, QKI, EFR3A, GFRA2, MCPH1, ADORA1, HLA-DQA1, TWIST1, PLAGL1, MYO10, NOS1, HTRA1, PMFBP1, ATP11A, NRXN3, ESRRG, RAD50, CELF4, DCBLD2, ABLIM2, C8orf48, CDH11, PARD3, AGER, PRSS23, PPP4R4, NAV2, INSR, KIF3A, TTYH1, CYP1A2, EFHC1, COL6A3, BST1, MR1, SLC6A2, ADAM19, RICTOR, NMD3, CREB5, LCP2, ID2, ERBB2, DNLZ, SLF2, RAB5B, UACA, CRADD, XPR1, GNL1, ATP8B4, GALNT1, DEXI, METTL4, FCER2, SH3GL2, CCL23, TSBP1, MPO, XKR4, BMPER, ABCC4, JMJD1C, LHX3, FERMT2, CDH8, BUD13, CDC123, CHIC2, TBX15, PHC1, CDK2, ABLIM3, FUT4, AGTR2, CFTR, MIGA1, HLA-DOA, TMEM243, MINDY3, EDIL3, RAD51B, GIPC2, SARDH, PYHIN1, COL21A1, TSPAN11, GLRX5, EIF4E2, GCOM1, PRKD2, SUSD6, PPP1R18, KIF3B, GHR, CDCA7, ZSCAN9, NAF1, SPRING1, MGAT5, MAP3K7, GLI3, GAB1, ANXA5, ATG2A, ABCG2, ARHGAP24, SERPINB8, MYLIP, ITGA1, XRCC4, KLK11, STK33, TERT, PC, CLSTN2, FGD6, ADH1B, HYDIN, WLS, AP1G1, PLCE1, ACVR1B, USP15, EZH2, GNAS, APCDD1, PDGFRA, TNS1, IPCEF1, UBR3, MAP3K1, SQOR, PRORP, KSR2, TENM3, TFAP2C, MRO, RORA, XKR6, MYH15, WIF1, CEP170, IQSEC3, PPT2, GATA3, POFUT1, CPS1, NNMT, CEACAM4, C5orf34, HNF1B, RBBP8, TTC34, TOLLIP, RPUSD4, PANX1, RSU1, WNT3, CLEC4G, LUM, EPHA7, CSRP2, LRMDA, ASB3, PITPNA, CRACR2B, GULP1, NFASC, LPO, TRIM35, SULF2, MAD1L1, RB1, TUB, PHLPP2, HLA-DPA1, DCAF8, SPOCK1, ADRA2C, DUSP23, PPP2R3A, SEC11C, KLRK1, IL5RA, SPATA9, COL22A1, SOCS1, DMRT2, MIPEP, ARMC3, TARS1, ADGRG6, MED1, PLEKHG4B, DCTD, TCERG1L, NYAP2, ADAR, CRHR1, BTN2A1, RUFY1, ADGRL3, MLLT3, IRF4, ETS2, EEFSEC, CROT, SKAP2, NUDT12, ARL6IP6, ELSPBP1, TMEM38B, MRPS24, SH3GL3, PXMP4, KATNA1, RAB18, EVA1A, VPS13C, PRMT2IP, CYS1, FNIP1, C1GALT1, LPCAT1, CEBPB, NEK10, ASRGL1, POLR2H, HS2ST1, OR2B6, ARHGAP42, NTM, BAG6, STRC, RAPGEF5, DAXX, DHX15, CHRNA4, NBEAL2, CDH17, GRB10, DNAH5, LCORL, SCFD2, HDAC4, TAFA2, HAPLN3, WDFY4, NCOR2, NOX3, RNPEP, ABTB3, DOCK8, CXCL14, TICRR, SGCZ, SEMA3E, SNTG1, SUPT3H, PRKCQ, GYPA, SLCO3A1, CISD3, USP33, ZNF608, RASGRP4, DUSP10, ERBB4, SYNGR2, RGS6, MBD4, MCTP1, PTCH1, ALPK2, HPSE2, THRB, HERPUD1, PYCARD, CYYR1, PARD3B, RIF1, GPR39, ELAC2, DLST, ERCC2, TRMT9B, CDC7, TIPE3, STN1, CHRM3, SLC1A6, DCUN1D5, NPNT, CDK12, MED15, CAVIN3, BRINP1, SCIN, NCR3, DCUN1D4, SETX, TP53BP1, H2BC17, ZNF80, FAM3C, NKD2, SLC6A11, COBL, RHBDD1, CEP70, IL33, SNRPN, VSTM1, RAB31, NF1, SYT9, LST1, CCL28, PRPF18, CARMIL1, EXOC2, DYNC2H1, JAKMIP1, ARAP3, BNC2, TSHR, SP4, PCED1B, CDH13, IKZF2, HLA-DQB1, ABRAXAS2, ZFHX3, DOCK5, ATP23, LPAR1, UNC5B, GGPS1, CATSPERB, RRM2B, HHAT, SCG3, OGDH, MCCD1, HTR1E, CCDC178, EGLN2, SLC22A2, APOM, CAMTA1, BCL2L13, FIGN, AMPH, TSPAN19, VEPH1, PBX2, SCAND3, GRID1, ABI3BP, DOCK10, KLHL25, PRDM16, COMTD1, LRRC4C, MICAL3, MICAL2, TMEFF1, ANXA11, MIER2, IGSF3, WNT5A, FUT8, DPY19L1, CFAP300, PLCB1, MDGA2, EPHB1, MYCN, ADAMTS9, LRRIQ3, GCNT1, AKR1C1, PPM1L, SMAD6, IFI44, NEU1, CHEK1, AEBP2, ELOVL2, KRT80, FBXO11, PTPRZ1, TMEM237, NOL4L, SBF2, CABLES1, ETS1, GJA5, FANCE, ADGRL4, NCAM2, HECW1, DCC, ACKR3, CST5, SLX4IP, PIWIL4, SMAD2, PRICKLE2, OPRK1, HNF1A, PCARE, SMCO2, THSD7B, PELI2, PRKG1, SLC4A11, CNTLN, SOX4, KLHL32, SLC35F3, PDGFD, NR1D2, MTCL2, LRRC32, KPNA4, HDC, MTX1, VGLL2, ARMC2, MFAP2, CETP, MAPT, SATB1, RNASET2, BBS9, LRRC8D, ME3, GABRB1, KLHL7, TRA2B, GNAI1, ARHGEF5, RAB6B, SPAG17, TMPRSS15, SLC6A15, EDAR, TRDN, MKLN1, TRPM8, KHDRBS3, EGFLAM, XXYLT1, MAP4K1, KDM4A, BTBD9, IFT54, LEF1, CDCA7L, NUMBL, CEP112, ANKRD55, SIX6, PIEZO2, GALNT17, SNRPA1, NRXN2, LPIN1, PRSS35, IREB2, INPP5D, MTAP, RNFT2, SMAD3, AQP7, HLA-DOB, NRXN1, DLC1, SIX4, PCDH1, DNAJB4, MSH2, TRIM71, SEZ6L, CSK, PTHLH, PRL, EQTN, SFTA2, PBX3, ZPLD1, VMAC, CNTN5, IDE, DPP9, ZNF322, NPFFR1, PBX1, KCNE2, TNFAIP6, SYNE2, ATP6V1H, IL1R1, DRC8, GPATCH2, EBF1, MPPED2, BCAS3, APIP, MYNN, USP37, RRM2, TACR1, RBM17, ZKSCAN1, PITX2, NCOA2, KCNT2, TLDC2, SH3PXD2A, NAB2, RP1, TUBA1C, NR4A3, TAOK3, H2AC6, HLA-E, TCIM, RASSF9, TMEM132C, PLD5, MAPK10, HLA-DQB2, IL6R, PRDM11, WNT2, MICA, GNPDA1, NCOA1, KCNQ5, SIPA1L1, DTWD1, OCA2, MYO7A, ARID4B, SRBD1, SLC29A3, DNAAF9, MFGE8, DBH, CRB1, YWHAH, TOX2, STAT6, CDK5RAP2, BID, KCNK1, RLF, ASTN2, ST7, LRP11, COPS8, ADGRL2, RNLS, SCG2, HLA-DRB1, REXO4, DCTN4, BICD1, MCTP2, IL15RA, KCNK2, HHIPL1, MMP12, RBM34, DENND3, CHAF1B, SYNE3, IL33R, PAIP1, ACMSD, ATAD5, SMPD1, CATSPER2, PPFIA2, OVOL1, CIB4, NEDD9, RBMS3, CSNK1G3, TNFRSF11B, R3HDML, ULK4, INHBA, KCNC2, GRIN3A, TMEM221, SLC43A1, PSORS1C1, WDR59, DOCK1, ZNF665, DST, MMP15, CDHR3, MGA, ELOVL5, NWD1, CMKLR1, SAXO1, CCDC50, KLHL22, CRIM1, SVIL, IER3, GRIA1, MMP3, ANKS1B, PLXNA4, MOCOS, PKDCC, RIPOR2, SNW1, TENM2, NT5C3B, PACRG, ADGRF3, CFH, ARNT2, ARHGEF38, ZZZ3, YES1, TFPI, NUP42, GSDMA, RALY, GALNTL6, ADGRA1, ZNF432, FIBIN, MEIS2, DTWD2, SFTPD, MPHOSPH6, ASB1, RARB, NRP2, ASIC2, WDR72, C7, PAMR1, GALK2, SIX1, MAPRE3, CCDC38, FRY, EFEMP1, MBOAT2, TRIM26, ERCC4, CADPS, RALGPS1, HLA-DPB1, ELMO1, COL6A6, ABHD2, SLC22A4, ALX1, KRT7, ZNF165, ZNF614, C11orf71, DCBLD1, MASTL, SP100, ETV6, PALM2AKAP2, GOLGA8B, THPO, TSPAN8, ODAD2, PDE1B, NUP205, KCNN3, KRT8, TRPM3, MIGA2, DNAAF1, RGS7, SERPINA1, ETV1, TEK, TUSC3, C7orf25, IL2RB, ST8SIA2, KCTD2, PPP1R14C, KLF6, MGAT3, AP5B1, MICOS10, PNMT, PCDH8, MKS1, P2RX7, GNG2, CD74, PNPLA8, DNER, TUT7, ITSN2, MRPL32, CDH2, DDHD1, SEC31A, KIFC1, CLDND1, CENPF, H2BC13, BAK1, TLE1, STARD4, ROBO2, CLU, HLA-DQA2, CHRD, ACTRT3, GRID2, EFCAB12, ENPEP, PDE7B, MIEN1, CENPW, TRAM2, LNPK, THSD4, FAM13A, ACTR2, MAVS, ITPR1, MYL10, PCDH20, CHRNB4, GMFG, HLA-B, NAALADL2, GALNT13, LDB3, SLC16A7, LRCH3, MAGI2, ATP2C2, BRSK2, BTN3A2, PRTFDC1, KRT86, CDH5, CEACAM21, NR5A2, SH2B3, PHB1, BMP2, SMYD3, CEP83, HSDL2, NUF2, AHR, CHEK2, TBCK, HTATIP2, PAQR8, PLOD2, MAN2B1, DORIP1, COPS2, TRIM38, SLC8A1, BCL6, CYSLTR2, CCNL1, ETFBKMT, RPTOR, C1D, ADAMTSL1, ZNF311, MECOM, DMRTA1, ORMDL3, MOB3B, TMEM132B, EPAS1, ZMAT4, CD164, TMTC2, STPG2, RAB11FIP2, KCNMA1, IL18R1, MAPK4, MPZL2, FAM171A1, HHIP, PEX14, PRKN, TEAD1, FMNL2, ATF6, PDS5B, SETD2, CHD7, KIF16B, BMP6, ZKSCAN3, LPCAT3, FAM168A, GPD2, SLK, SLC1A1, DRD5, CYFIP2, TLE3, NCSTN, ELK3, ZBTB16, CCDC7, EMX2, RAD52, ERC2, ADGRB3, PKD2L1, MSRB3, POLR1H, DAPK1, LMNA, HYKK, IL37, TM9SF4, ZNF841, PIK3C2B, SLC6A12, CDC42SE2, ZBTB38, TTC6, PLIN3, SAMD12, TMA16, ZSCAN23, TPD52, MOG, SGCG, COXFA4, PITPNC1, GRM4, MOXD1, ITGA4, ALKBH1, CDON, SPINK2, SUCLG2, CHRNA3, RPRM, PLPP3, ABCA1, ZNF385D, TMEM267, STAC, ZNF71, NALCN, GRIA4, IL36R, LYST, PTPRD, TEKT5, TEX29, CELF2, EMSY, COMMD10, ARPP21, ETAA1, TSEN54, CDH9, DEPDC7, MNAT1, OAS2, ELAVL2, RIMS1, VAPA, ITGAX, SLC12A7, HSD17B12, NEDD4L, TBK1, RTN4RL2, LPP, ENKUR, ARL1, VAV3, IPPK, P2RY1, TMEM163, TNKS, EDN2, KCNIP4, TMEM9, IPO11, AKR1B10, ADH1C, TCAF2, CDYL, WDR36, C6orf118, LHPP, CEP72, RSPO3, BABAM1, BPTF, FHL2, IKZF4, FGF12, EVC2, KCNJ3, PGBD1, NPEPL1, ARL15, RYR1, DBT, PDE3A, ZFP3, NR4A2, FOXN3, HMGN4, FBXL7, TRIB2, OTOG, GRM3, MSRB2, SLC6A13, IQCJ, RNF150, VARS2, ALDH1A2, RAPGEF6, RYR2, TSLP, GABBR1, DCLK1, AK9, GSTCD, OXR1, FGF20, ZBTB7C, PRSS16, PKP2, MN1, KANK1, ACTBL2, BRCA2, INTS12, SNRPA, AGR3, BAX, UBE2G1, CYP24A1, CCDC85C, TGFBR3, ISCA1, SOX9, ANO3, AP1S3, HLA-DMB, VSNL1, NEB, AHNAK, RFX6, ZFAND3, CTNNA3, AKAP13, PPARD, SYT4, TRPC6, MGAT5B, CFAP221, NREP, EYA2, CYP11A1, EML4, LFNG, AQP3, NEXN, GINM1, ANO4, ENPP3, HLA-G, AKAP6, C8orf34, SSC5D, ADAMTS4, SLC25A27, SIM2, DEUP1, FANCD2OS, GLI2, KCNJ2, EHF, LRFN2, MEGF9, DPP6, MAP3K13, MUC20, CCDC91, PAK1, DIPK2A, ANKS1A, ASXL3, IAPP, KALRN, ADARB2, IKZF3, TLE4, DNAH11, FAM228A, UBR2, EPM2A, KCNS3, STON1-GTF2A1L, C1S, ESM1, LRRN2, ITGA8, FGF7, ZBTB39, NPAS3, IRF1, WNK1, ASAP1, CNTNAP2, FGB, MPZL1, AIFM2, MICB, NOL4, OTUD4, NID2, LIPC, FUBP1, PDZD2, FBLN7, AGMO, TRPS1, SPRED2, MORF4L1, TP63, LRP1, LILRA6, SCGB1A1, SLC17A8, SGF29, CDKN2B, MGAT4C, SCLT1, LRFN1, TFCP2L1, PIK3CD, CHID1, TAC1, MARCHF1, SNTG2, DENND1B, UBTD1, SCARB1, D2HGDH, ATG3, HLA-DRA, BTN3A1, CRISPLD2, GAN, LMX1A, PYGB

Column: pbio.3000152.s016.xls-Fig_2A_6B_S6AB_S10AB-HGNC_symbol
Caption: are plotted in gray. The numerical data underlying this figure can be found in **S1 Data**  Numerical data for all figures.(XLS)  Click here for additional data file
Genes (259): PTH, ICAM2, HMGA1, CACYBP, ALDH1A1, CRABP2, KCNJ1, CCL2, NPHS2, FLT1, CALB1, KRT18, SYNPO, MT-CYB, PRXL2A, CAV2, CIMAP3, TM4SF18, CALCA, DES, ETV4, FAM167B, RET, LYZ, TSPAN15, FADS1, TGFBR3, AURKB, WNT4, APLNR, CLIC5, TINAGL1, PPIB, NUSAP1, PECAM1, OSR1, MOXD1, CDH6, SLC12A1, PALS1, KLK6, LEF1, ITGB2, KANK3, CD48, PTPRO, HNF1A, SPPL2A, FGF7, RPS12, SOX11, MYH9, MACROH2A1, C1GALT1C1, DHFR, GADD45A, ERP27, IRX1, LSP1, HNF1B, ZFAND2A, CCNB2, CDH5, LRP2, APOA1, TPM2, CFAP126, EYA1, MT-CO1, WT1, HSPA6, CTSC, SFRP2, TEK, PHLDA2, RAMP2, ELF5, NKAIN3, ANPEP, SIX2, AGR2, DLL1, SNRPD2, LGALS1, DKK1, CCND1, CLDN7, TMEM100, DNAJB1, CRHBP, REN, ITGA6, CD248, CLDN2, HAS2, ACTA2, PAPPA2, COL2A1, HAO2, FOXC2, SLC15A1, CITED1, NPHS1, SERPINE2, KRT17, C17orf58, SLC12A3, MKI67, KDR, CENPK, CD24, HMMR, LAMP5, HES4, PSMA2, DEFB1, COXFA4L2, CUBN, HLA-DQB1, HMGB2, STXBP6, RSPO3, DACH1, CD53, JAG1, ETV5, POU3F3, TACSTD2, RBMS1, CAPS, H4C3, KRT8, SFRP1, CXCR4, IL1B, RRM2, LGALS2, MITF, GATA2, TAGLN, PRSS23, PIF1, RPS3A, RPL22, CDH7, TFCP2L1, PNOC, COL1A2, NCF4, SOX9, NUPR1, TPPP3, CD151, UMOD, OLFM3, PAX8, PDZK1, C1orf210, AKR1B1, CSPG4, GDNF, LHX1, CD37, TMX1, ATP6V1B1, ADH1C, MAFB, HES1, AOC1, AQP2, EGFL7, EPHX1, APOM, RTN1, SMIM24, RPL35, HIPK2, PODXL, RBP5, APOE, SIM2, MMP7, HIGD1B, MDK, MRPL18, CRYM, GIMAP7, CITED2, ECSCR, TYMS, MEOX1, SMIM22, RANBP1, IRX2, PDGFRB, FEN1, FADS2, RETREG1, BCAT1, IFI30, DCN, PTN, HOXD8, CDH1, DDX1, IL1R1, CA7, MAL, ASPM, PCP4, CAV1, UNCX, THSD7A, COL1A1, AMN, GPC6, SLC2A3, IGFBP7, NTRK2, PCLAF, HACD2, LST1, CLDN1, GNAS, POSTN, CORO1A, SLC13A1, CCDC198, GLYAT, VEGFA, CENPF, PAX2, UBE2C, CCNB1, PDLIM2, SULT1E1, MAGI2, STMN2, ORC4, CLCN5, EMID1, MCAM, IGFBP2, ITGA8, ID3, RAN, PHLDA1, MUC6, ARL4C, IRX3, PCBD1, SLC34A1, FOXD1, HOXC6, COL3A1, SIX1, SALL1, KIRREL2, WNT7B

Column: pbio.3000152.s016.xls-Fig_S2CD-HUGO; pbio.3000152.s016.xls-Fig_S3A-HGNC_or_CCtype; pbio.3000152.s011.xls-Sheet1-MARKER
Caption: are plotted in gray. The numerical data underlying this figure can be found in **S1 Data**  Numerical data for all figures.(XLS)  Click here for additional data file
Genes (89): PAX8, ACTA2, ITGA8, SIX1, CCND1, SERPINE2, FLT1, COL3A1, MAFB, MCAM, FGF7, GATA2, PAPPA2, CD248, HNF1B, ETV4, CRABP2, KDR, SLC12A1, TEK, CDH1, CUBN, ITGB2, MEOX1, DES, PODXL, POU3F3, CDH6, JAG1, OLFM3, KRT8, WT1, RET, PDGFRB, CD48, LHX1, IRX3, CLCN5, FOXD1, TPM2, SLC13A1, MAL, CLIC5, DCN, PAX2, PTPRO, HNF1A, COL1A1, SALL1, COL2A1, CITED2, IRX2, TACSTD2, LEF1, PECAM1, SLC12A3, HES1, EYA1, KRT18, CLDN1, NPHS1, WNT4, LRP2, MMP7, OSR1, FOXC2, SIM2, IL1B, IFI30, CITED1, NPHS2, AMN, ANPEP, DLL1, UMOD, SIX2, SOX9, GDNF, CLDN7, SLC34A1, ALDH1A1, CLDN2, CD37, AQP2, CSPG4, CDH5, TGFBR3, CALB1, SFRP2

Column: pbio.3000152.s016.xls-Fig_S4-HUGO
Caption: are plotted in gray. The numerical data underlying this figure can be found in **S1 Data**  Numerical data for all figures.(XLS)  Click here for additional data file
Genes (106): ADIRF, FGF8, CCL4, CXCR4, DKK1, PAX8, TUBA1B, CLDN10, HLA-DPA1, HAS2, PCLAF, MKI67, LYZ, CRABP2, HMGB2, SFRP2, SFRP1, HBG2, S100P, YBX1, TPM1, SPINK1, EEF1A1, HES4, LYPD1, PCP4, TFAP2A, CALCA, NNAT, CRTAC1, DNAJB1, TSPAN15, HES1, IRX1, RAMP2, HLA-DRA, CAV2, TM4SF1, PAPPA2, CITED1, ODC1, CALCB, UBE2C, APOA1, CCND1, MDK, CLDN11, HSPA6, H4C3, RSPO3, CCL3, SULT1E1, CADM1, FGF7, REN, HEY1, NMU, IGFBP5, TESC, LHX1, BCAT1, CENPF, ACTA2, DEFB1, FTL, TMEM213, MAFB, CD24, TAGLN, CNKSR3, TPBG, PHLDA2, S100A6, CCDC3, KRT17, NPHS2, LRTOMT, KLK6, HNRNPA1, LGALS1, APOE, DAPL1, ZFAND2A, TOP2A, APCDD1, CRYAB, SPP1, CCNB1, DSCC1, TSPAN8, HSP90AA1, ID1, RPA3, HBA2, OLFM3, TMEM100, CEBPD, RNASE1, CHODL, ENO1, HMGA1, DHRS2, PLVAP, PDZK1IP1, MGP, ERP27
